Gene lists read by software from the paper's tables and supplementary files (Rummagene). Names were converted to human gene symbols, whatever the organism studied; row order is not kept.

Genes (1236): FAM114A1 ZMYND11 TNKS2 LYRM7 TTC16 MON2 LSAMP CCDC88A NF1 TTLL7 ZNF681 DPH3 TMED3 S100G DPT A1CF DPYSL2 MAP3K20 IL36B PPIP5K2 EID1 GRAMD1C SLC30A1 HYCC2 CYRIB GTF2A1 PCDH9 NR1D2 RIOX2 ARG1 PCDH20 MTREX HECTD2 TRIM38 MAP2 GPR180 AFF4 CSTA TMEM196 SMC3 ZNF26 FAT3 NEXMIF PGBD2 TBX22 PCGF3 ASH1L PLAA INHBA FOXN3 CLYBL ONECUT2 RPAP2 ARHGAP21 ANHX SLC11A2 RAC1 NFIB GOLM2 HCFC2 XRN1 SORCS1 SLC4A8 COPS8 AGO3 CNKSR3 CD34 TUBA3C SOCS5 RAB9A NR6A1 HDAC2 CXXC4 OSBPL3 DNAJC21 LANCL3 CIMIP6 EXOC6B FTO DRGX SENP6 TPRG1 MCMDC2 MANEA CRKL ZNF385D NHS AGL POLR1D PCNP TFB2M AGAP2 RANBP9 MANSC1 CEP15 CYLC2 LIMD1 GNAL BPTF WASHC4 FRMPD4 GABRG2 VCPIP1 REPS1 PWWP3B GTF3C4 TSHZ2 SLITRK5 CFAP69 DPY19L4 FASTKD2 XPR1 HEBP2 ZNF292 CXCL5 NBPF11 PGCKA1 ZNFX1 DNAJC8 PRKACG OSBPL8 TRDN SCN9A CDH6 LRATD1 KCNV1 PLB1 DYNLT5 CHRDL1 PYGO1 MGA UST SLFN5 PDCD6IP HAS2 WDFY3 CST4 ATRNL1 RAB27A PITPNM2 SPOPL ADAMTS20 PTER EDC4 GULP1 SLC15A2 ATL2 SNAPC1 DNTTIP2 SLC24A5 SLC25A46 CNNM2 SH3GLB1 SPATA6 TARS3 RABL3 EPN1 OSBPL6 PATL1 CLNK MPI ARK2N ZNF138 XKR4 RAB11A NDUFS1 PPP1R16B MYO6 SLITRK1 FMO2 ZNF595 SLC25A4 WASF3 FLRT2 CCDC80 MBP AKAP5 FRY FAM149B1 SCN3A RCBTB2 MTHFD2L RWDD1 TMEM200C AIG1 DNTTIP1 CHD1 MARCHF9 CHD9 DSEL C8orf34 TREML4 TRIM9 ST7 ACSS3 TUBA3E PRDM13 FGF4 MARCHF1 ABHD15 HACD4 SHPRH FILIP1 RC3H1 SRGAP1 PEAK1 MAGEA10 ELF2 RSPH10B2 MINDY3 EDNRB LIN54 SNX30 ZNF33A DNAH5 TANC2 ZNF626 BRWD3 TUBA3D FHL2 NCS1 GBP1 ARHGAP5 DCAF4L1 CAMTA1 ZIC1 EVI5 RAB7A TRPM1 SYT16 HNRNPR MIB1 ARID1B PLCB4 SDR42E1 EIF4G1 SMYD1 EPM2AIP1 FAS MPV17L TRMT9B GPR135 DIP2C RNF2 CCSER2 RNF217 DCP2 CFAP206 CYP19A1 EPHA7 FBXO28 EPC2 INSIG2 CST5 OCLN PTEN RFX3 NCAM2 LRP6 DHX36 CD93 GUCY1A2 TPRX1 CCR4 WNT2B SRSF7 IFIT5 RAB31 RIPOR3 PCDHA10 ESYT2 NOTO PPTC7 JMY TXNL1 MARK3 LUC7L3 GTPBP10 GAB3 CDKN1B WWC2 SLX4IP CHCHD10 DPY19L3 FUT4 PAAF1 PFN2 ABHD13 RPS6KB1 UBQLN1 WNT9B LCLAT1 DERL1 BRMS1L LUZP2 VWA3B DOK4 ZNF562 AP5M1 CENPS ADK CASK XBP1 RAD17 RTN4RL1 FAM9A ZXDA TTC29 AHCTF1 PARPBP STX7 GLIS3 PHIP POMP UFM1 SV2C DSG1 IFT70A FBXW8 GALR1 DYRK1A DIO2 OPRM1 IPO8 NAALADL2 ZDHHC14 HSD17B4 MET ABHD14B TLNRD1 G2E3 AVPR1A TOGARAM1 DLAT DDX50 DGKB SLAIN2 UTRN RNF13 UBL3 NLK ATXN3L CEP78 HLF SUMO1 XPNPEP3 CAST NUDT21 HGF ZNF84 TAX1BP1 H2BC18 KLF12 ALDH1L2 MAP1B SNAP23 CACNA2D1 C15orf61 PLXDC2 TCEANC2 ACE CD109 SRPRB SEPHS1 CCDC51 CDK13 OOSP2 SLCO3A1 SLC22A3 RPS6KA3 EBF1 CLMP TMEM169 SLC5A12 ADSS2 CHST9 FZD5 RCOR1 EPYC CASD1 C5orf24 ZNF92 KLHDC1 RPA1 SLMAP HS3ST5 TTN MOSMO TAFA5 CREBRF LVRN CD226 CSGALNACT1 COL12A1 GABRB2 KCNMB3 SLC15A5 PTK2 PEX5L NWD1 PDE4D SYT14 ADAM28 NECAB1 PAPPA CILK1 RTKN2 HMGCS2 GABRA4 DTWD1 NRSN1 ACOT11 MICU3 ATP13A3 MAGI2 ARL15 BASP1 SLC29A4 SPP1 CST1 CAMK1D EFR3A G3BP1 XDH CCDC7 DSC2 ATAD2B ITGA8 CNOT7 NSUN7 CD200 ACYP2 STEAP4 PCDHB3 HEATR5B EPC1 CACNA1E ST8SIA3 MTAP CCL28 KIF1A TMOD3 GRIA2 PARD3B LPGAT1 ARSB EXOC5 SLC39A8 MKLN1 PDCD10 PPP1R7 SATB1 GABPB1 ADGRF1 FAT4 CLRN1 SPPL2A RIMKLA AKAP11 KCTD16 NEFL MCF2 PGAP1 ZNF207 USP13 STEAP3 GLYR1 BCAT1 REV3L KLHL4 BKGD ADAMTS5 NRG1 SH3TC2 LDLR BDP1 TDG SPRING1 RDX PPP2R2B S1PR1 HCFC1 ZNF43 UBQLN3 POLD3 GMNC FSD2 PHLDB2 PURA TRMT5 NBPF20 RPS6KA6 PDZD8 DNAJC10 RASA3 COMMD2 SNX13 ACSM6 PTPRB BAG2 GALNTL5 ERC2 KLRD1 RAB21 EREG ILRUN CNKSR2 RRP1B CFHR2 SLC36A4 CDC50B RAPGEF2 ITCH TRMT11 UBE2W FZD3 NETO1 LMO4 STXBP5L FZD1 EYS AR ACBD3 BTN1A1 LIX1L KCNQ5 EIF4E3 N4BP2L2 CCDC6 EIF5 CREB5 LHX4 CCT8 ARIH1 PPM1L MAN1A1 HOXB7 CD99L2 ADAMTS6 PAX6 LIN7C CMTM8 ZFP30 INIP HBS1L KMT5B CTDSP2 COL4A5 RAB9B KCTD20 FGF7 RSPH4A BRD10 CENPQ KDM7A DENND11 KCNG4 SLC8A1 PTCHD1 CCR9 WDR72 SEMA3A TNKS TMEM178B FGF11 MOB4 TCF4 ZYG11B RCE1 ZDHHC21 ENY2 DPP10 CALHM5 CENPF MEGF11 ANKIB1 GNRHR FAM135A TPT1 KMT2A FAM9C SLC35A3 PBOV1 MYBL1 RBM45 C7orf25 GBP7 AMD1 GRM4 GALNT15 RB1 TMPRSS11B TBX5 KICS2 TMEM65 DCX FIGN RSU1 NIPA1 KIAA1958 UACA IMPA1 PI15 BCHE HEY2 UGGT1 CPEB3 SSR1 DBT LARGE1 PHACTR3 TADA1 FAM81A SYNJ2BP TAF1 TAF4 DTWD2 GRIN3B SMIM20 PSMD14 OLA1 PGM3 DIMT1 SFI1 ST8SIA1 HAPLN1 TMTC1 NEUROD1 SNRK PIK3C2G TPMT CDC27 PSMA8 SAA2 GCC2 GRIN2B ARHGEF2 FBH1 STK4 ZNF492 DCUN1D1 CD38 TNFRSF9 HDGFL3 RBAK DPH6 TCERG1 FAM177A1 WT1 ZNF709 CCN6 NIFK CPSF4L CDH13 RSBN1 ZDHHC2 HIVEP2 LNPK CEP41 SVOP SNTB1 CCAR1 DCTD DGKH IL7R STPG2 OSMR CIBAR1 BBS12 SLC39A12 CST2 TRIM44 TMEM154 EXOSC9 PCDH18 LONRF2 TARS1 EIF3J YTHDF3 CNIH4 ASPHD1 ASCC2 BCAS4 RANBP17 SYT6 CBLB SMC4 KCTD9 PLEKHA3 DZIP3 PARM1 CCDC30 MMP16 RALGAPB PODXL MEDAG FBXO21 KMT2C NIPSNAP1 PARVG WDR44 LRP2BP CYP39A1 MRPL42 ACOX1 ODAPH RLIG1 LMBRD2 CEACAM6 GTF2H2 MARCHF7 ELK4 CCDC39 SPCS1 HLA-F CUL5 SRCIN1 ZMYM6 FCGR2A TRPM6 CRYBG1 DNAL4 DHDDS ARL13B KMO CKAP2 SUMF1 LRRTM3 PELI1 CYP1B1 KLHL1 HTR2C RASGRP3 CHIC1 SLF1 PCDH8 STAM ITGB8 COPS2 ALG11 HHIP TBCD EPHB1 GOLIM4 PABPC5 TSN NEGR1 CEP104 CADM1 PIGP ETNK1 MEF2C GAA GPRIN3 MSANTD1 MAK RFX7 ENGASE PIK3CA CIP2A ANXA4 COP1 NPDC1 ZBTB37 SMIM13 GOLGB1 KDM6A TOP2B LAPTM4B C5orf47 PHF21A ACER3 NPY2R PLXNA4 C12orf75 INTS2 JAZF1 FGD4 ST8SIA4 IDE PIM3 WEE1 SIX4 MTFR2 SMOC2 APP CMPK2 FREM3 MDH1B EXOC6 CHPT1 RC3H2 SKP1 FGF18 PPP6C TMTC4 SKIDA1 CFAP107 ZNF559 SNRPN CYRIA ZNF773 RAB3IP FBXO30 PAH KRTAP9-3 JCHAIN NRROS PCGF5 ACAP2 ZNF365 ZNF431 CHMP4C PRC1 ANXA10 FAM199X NEUROD6 PRKD2 USP15 SDR16C5 SLC2A13 PKP4 ABI2 RNF138 MS4A6A GOSR1 TRIM5 MARK1 KCNJ2 CERS6 VGLL3 DIAPH2 PGGT1B GPATCH2 TMED5 GATC GSPT1 ROBO4 PRR23C ZNF439 TFEC TRMT1L SGPL1 FAM217B CR1 STX16 WDR12 CD47 CHMP1B BBOF1 AFF2 WNT5A CPEB4 FSD1L ZNF844 MEI4 SRSF6 PLPPR5 SLC26A7 LRCH3 PCDHGA3 ZFTRAF1 KCNA1 PPP1R15B RAP2A MFSD1 ZNF257 MEAK7 ZEB2 SRSF5 MBNL2 MS4A2 SYDE2 MS4A7 PRKCI ZNF654 LGI1 PACRGL KCNIP4 CLN8 DICER1 LRRK2 MAN2A1 CERKL PKN2 HOOK3 ZC3H11D C1orf141 CHST11 SLFN13 ATP6V1A STXBP5 SMCHD1 DNAAF6 LCA5 HS3ST3B1 SGIP1 TLE4 BNC2 ACTN2 UBE2Q1 FUT9 DLGAP2 RABGAP1L TESK1 C4orf50 SFRP1 DAB2IP B3GALNT1 ZNF503 PATE3 SETD6 TMEM167A CDH7 CTNNB1 YIPF4 MCTP2 AGO4 GNPDA2 CUL3 HOMER1 ABCA5 TSHZ1 KLRF1 MIPOL1 CD320 KLHL2 BAAT USP6NL SP1 IFIT2 SMAD2 ADAMTS19 DNAJC15 S100PBP BICRAL CERT1 OSTN RORB SLC35G1 BICD1 TMOD2 STRN PTGR3 WNK3 KCNMA1 HINT3 PHC3 NKAPD1 KCNC2 GBP6 CLPS ARHGEF12 NUDT11 FYB1 ST6GAL2 PLK4 CUX2 SLC25A16 PTPN3 SNX25 INTS6 ZNF326 CPS1 SETD2 RPGRIP1L AKAP19 ADGB ZBTB8B IDH3A PLEKHD1 CLCA2 KIAA0232 KPNA5 TDRD6 RSPH10B CSTPP1 SPTLC3 API5 DTNB KBTBD12 ITGB6 UBD GAB1 GALK2 GPR155 CFAP97 PPP1R36 PAPOLB FAM221B HS3ST4 CALML4 KCTD3 EPB41L3 ASF1A TECRL TMEM87B SGPP1 MAN1A2 ESR2 USP8 ZNF608 KBTBD8 NSF DDX5 THAP6 CYP3A5 SEMA3D SRD5A2 SLC16A14 NRXN1 C6orf89 ZNF33B KBTBD7 AKAP3 USP37 TRHDE GIN1 RAB30 DOK6 ARSK BUB3 HM13 CADM2 TCP11L2 NR2C2 STRAP BEND6 ARL5B HS3ST1 GDNF ZNF480 SLC30A7 PDE4A TRMT13 NTRK1 TOX3 PLXNA2 LPP NDUFC2 C21orf91 ERBB4 RORA UTP23 RICTOR CLOCK RAP1B CHMP3 WDR76 MPC1 DOCK11 COL4A4 HMGB1 WDR89 APPL2 NAGA ZNF99 ANK3 ETS1 CLDN16 NLGN1 RFX1 PPAT BAZ2B FGGY TAOK1 PLPBP PCNX4 ABCA10 PIGK STAMBP TNFAIP8 EGR4 DYRK2 BTG4 SERP1 HHLA1 ANTXR2 KIF3A CDCA7L SLC41A2 AIDA MAP4K3 DNA2 TNIP3 TENT5D ATXN7L3B PRSS50 EBF2 ARL6 ZNF644 ZC3H14 FAM181B BCL7A STK38L ITGA1 TCEA1 SP140L PTBP2 ZNF41 HTR2A GNG2 GPM6A ANKRD6 MARCHF8 PIH1D1 HECW2 ZBTB41 MED13 GAPVD1 GAD2 MGAT4C P4HTM SOX6 ZDHHC9 HNRNPF KCNH2 SERBP1 TMF1 CDV3 RANBP3L KCNQ3 IRS1 C18orf63 QPCT SKIL C6orf141 MBTPS2 FGF13 OSBPL9 LOX PAQR3 FTCDNL1 RNF180 CGRRF1 DMXL1 E2F3 HMGA2 TMEM131 GNAI3 SUPT7L HAPSTR1 FERMT2 C10orf90 ACTR6 STRBP CLK4 SLC44A1 CEP97 LGI2 PTPDC1 SAMD8 ZC3H12C HIPK2 CCND2 ENDOU COL4A1 ACVR1C OAS1 PPP1R12B HACE1 MAP9 SLCO1C1 KCNC4 OSBPL11 CORO7 XKR6 PDZRN4 MOB3B PABIR3 CHRNB1 METTL21A BHLHE41 PHAX CTNNA3 STARD13 RPS6KA5 HSFY1 UPP2 PCDHB1 PDS5A CACUL1 RO60 GYPA REG1B TTC14 GNB5 EIF1AX CDK17 MOB3A LBR FGL2 SLC35E3 MTMR12 TWF1 CFL2 PMP2 CPSF6 TMPRSS12 REG1A KYNU MTDH GREB1L XIRP2 CXCL11 CLEC1B KIDINS220 XPO1 GRIN3A MTARC1 MAP3K2 TRAPPC8 PTPN11 LY9 EPS8L2 FBXW7 BCL11A SOCS2 FBXO4 CEBPZOS EP300 KAT2B LHX9 LAMC1 COL11A2 SLC16A7 PITPNC1 SON PTH2R AKAP7 FAM149A FGF14 SOCS4 ING3 APBB2 XRCC2
Column: media-9.xlsx-GENE_all-Unnamed_83
Caption: the total 64 miRNAs identified, 50 had targets commonly predicted by all three software (**Supplementary Table 7**)

Genes (246): RFX1 BDP1 CDKN2C GABRB2 SMIM20 KRTAP9-3 PCDHB3 ING2 CFAP221 CNIH4 CUL5 NEUROD6 RASA3 ANK3 ARID1B ONECUT2 PPIP5K2 EGR4 SATB1 PSMA8 XBP1 SOCS5 IMPA1 ZCWPW2 GBP1 RPGRIP1L KLRF1 PITPNC1 SOCS2 PARM1 PABIR3 CADM2 WIPI2 HTR2A TECRL BBS12 LRP6 DENND1B METTL21A C7orf25 LPCAT2 SEPHS1 TAX1BP1 RFX4 KLF12 PACRGL GLYR1 GAN SNAPC1 ZFTRAF1 HOMER1 TMEM131 RBFA CDK14 HNRNPF PIM3 HS3ST3B1 GDNF ERICH2 TPD52L1 CREB5 GTF2A1 TTC16 MPC1 PLPBP NETO1 GALNTL5 KIFAP3 WASF3 ST8SIA1 CD47 PPHLN1 CYP2C8 CST4 MICAL1 TRMT11 CORO7 AGAP2 SKIDA1 ELK4 S100G PAK4 ANXA10 ERC2 CHCHD10 GAB1 MOB3A PDE4D SYT6 PPP1R12B NPY2R WNK3 DSEL ASF1A PDE4A ACOX1 FOXN3 FAM149A MTMR12 BCAT1 SLC16A14 CPS1 SLC44A1 ITM2B SLC39A8 C5orf24 DYRK1A EPHB1 MDH1B CST1 ZNFX1 POC5 HECW2 SDR16C5 HMGCS2 SUMO1 AKAP11 RPS6KA3 PFN2 PGM5 PIGK PPP1R15B SNTB1 ZNF135 HOXB7 IFIT2 TPRX1 FOXR2 FHL2 SOX9 HLF IPO8 LBR HOOK3 ZNF503 TRIL NKAPD1 UBL3 TEAD1 HECTD2 PPAT ATRNL1 CBX3 WNT9B DOK4 TPMT RYR2 CDCA7L RPS6KA6 DNTTIP1 RNF103-CHMP3 DNAJC21 ITSN1 WT1 ADAMTS6 SFI1 ZNF880 NTRK1 KBTBD12 ARIH1 EP300 C6orf89 CNOT10 PELI1 KICS2 PGBD2 MAN1A2 GABPB1 CST5 RNF138 DNM3 MET RANBP3L RPA1 EDIL3 ZBTB41 STX11 AMD1 RCOR1 TAF1 TMEM169 LMO4 PANK2 WDFY3 PDK3 ERICH1 EPS8L2 DNAH5 HYLS1 ZNF518A ODAPH CHMP4C SNAP23 ASS1 KBTBD8 MEAK7 BCL7A CKAP2 CLXN RABGAP1L PI15 CD34 ANXA4 ATF2 SIX5 GRIN3B GPR15 ENY2 ZNF189 JCHAIN CXXC4 GBP5 GAB3 BBOF1 SLC25A38 ACBD3 PLAA PRDM13 GYPA AFF4 TMPRSS12 ZEB2 CHMP3 DIO2 LYPLA1 CASK CHIC1 TMEM43 C1orf141 C18orf63 SGIP1 LAPTM4B MPI TADA1 MAN1A1 AIDA KLHL4 FUBP1 MCMDC2 S1PR1 LRP2BP DIP2C FUT9 SMOC2 SACS GNG2
Column: media-9.xlsx-GENE_all-Unnamed_84
Caption: the total 64 miRNAs identified, 50 had targets commonly predicted by all three software (**Supplementary Table 7**)

Genes (59): PGF CIRBP PIGN USP31 COL6A6 CREB1 SERPIND1 POU6F2 TUSC1 PLAUR TCIRG1 FBN1 KRTAP3-2 LRRK2 SLC28A2 NCOR1 DTWD1 TMEM169 EML3 IGFBP5 TRPV3 LARS2 TRIM72 LRIG3 TUBB3 HS1BP3 GATAD2A PBX1 OR10K1 NT5DC2 KIAA1549L NRG1 C19orf25 SPATA7 RUNDC3B PBOV1 FIP1L1 L2HGDH ORAI3 MXD4 AIG1 CALCR CYP27C1 ZFP92 ARHGAP42 CERT1 ZNF746 CRYBA1 BEGAIN NREP NMNAT3 COA1 GLI2 ZNF827 NR6A1 PCDH9 NTRK2 GUSB XKR6
Column: media-9.xlsx-GENE_all-Ov_miRNA_EV_29_1
Caption: the total 64 miRNAs identified, 50 had targets commonly predicted by all three software (**Supplementary Table 7**)

Genes (64): KIF5B DOCK1 SPATA7 RGPD2 TTLL7 MLH1 GNA11 USP50 VEGFA SHLD3 DNAJC3 PPP1R9A SERPINB13 CCSER2 NT5DC2 FRMD5 CEP43 FGFBP1 CIB3 SERPIND1 HAPLN1 PLAUR DNPEP FBXO22 CRYBA1 ARHGAP20 RNH1 BCDIN3D OSBPL11 ALG11 UNCX SOX4 OXNAD1 MAN2B1 NRP2 TRIM38 USP31 PIK3C2G NPIPB12 PNOC KCNJ3 COL6A6 CAPRIN2 USP34 WDR75 FLI1 F2R METAP2 VCPKMT POTEE ELOC ZNF429 CUL2 HECW2 HMCN1 HS3ST5 TBC1D8B ALDH1A2 RSPO3 SYT9 RPRD1A GPRC5A ST7 TGFB2
Column: media-9.xlsx-GENE_all-Unnamed_86
Caption: the total 64 miRNAs identified, 50 had targets commonly predicted by all three software (**Supplementary Table 7**)

Genes (14): VWA5A FER CALM1 FAM20A NBR1 ZNF662 BCDIN3D STOX2 SPAG8 HMCN1 HDX FJX1 DERA CDKN2AIP
Column: media-9.xlsx-GENE_all-Unnamed_87
Caption: the total 64 miRNAs identified, 50 had targets commonly predicted by all three software (**Supplementary Table 7**)

Genes (51): KCNC1 SAFB OGG1 C1QTNF8 RNF150 NSUN2 CAND2 ATOX1 NDEL1 UCK1 CHD5 ANKFY1 CALN1 SCN8A MRPS9 HEMK1 CHD3 ZNF333 POLR3D IRF7 C2CD2 GCAT MECR GOLGA1 CBLN1 GTF3C5 LRRC75A MEGF8 BBC3 TFDP1 LRRC47 UNC13B PLEKHA1 PTGFR TPSB2 FFAR4 PLAU PPARGC1A SPIN4 OR52A1 AGPAT4 CDS2 TSPAN14 CCNF PNPLA1 PPEF2 KIAA0930 C19orf44 SYNRG IP6K1 NPLOC4
Column: media-9.xlsx-GENE_all-Ov_miRNA_EV_30
Caption: the total 64 miRNAs identified, 50 had targets commonly predicted by all three software (**Supplementary Table 7**)

Genes (50): MCIDAS CAMK4 H3-3B ANAPC1 TCF3 ISL2 PHOX2B POLR2K C2CD2 FAM90A1 SAMD8 SLC35G6 RASSF8 BICD2 DRICH1 SNX3 CCDC7 C10orf67 ZNF142 UBE2J1 SMIM24 RBFOX1 EIF4E2 TACR1 C19orf44 FBXL16 MEGF8 TSPAN14 NHS TBXAS1 TMEM184B KAT6A EIF3J OR52A1 NAP1L1 VPS53 CCDC178 FGF18 MARCHF7 PCNX2 COG3 MINK1 HIPK3 CGAS PHF20 ATG4C BUB3 EMX2 MED13 HMGCR
Column: media-9.xlsx-GENE_all-Unnamed_89
Caption: the total 64 miRNAs identified, 50 had targets commonly predicted by all three software (**Supplementary Table 7**)

Genes (22): CYFIP1 NRIP1 ADAM15 CARD14 SPIRE1 SH3D19 ENY2 VPS53 PDCD4 ZNF850 TTLL11 ANAPC1 SEMA6A SAMD8 SNIP1 TMEM184B NHS HDAC2 TCF3 MED13 ZNF382 CYP27C1
Column: media-9.xlsx-GENE_all-Unnamed_90
Caption: the total 64 miRNAs identified, 50 had targets commonly predicted by all three software (**Supplementary Table 7**)

Genes (657): BCAS3 BCL2L11 MORC2 MMAB IPO9 SLC39A2 KIAA1549L WTIP CRPPA TTC34 DCAF7 AASDH IPO8 SPNS2 CPLX2 PHTF2 SNTB2 MAGOHB ATP6V1G2 GABRQ LCOR MOCOS CCZ1B TRAF3 LAT NPTX1 CDKL5 SFT2D2 TRAPPC2L PWWP3A TCF4 CLXN OR52I2 MYSM1 TBL1XR1 ZSCAN18 GPC6 ZNF74 HDAC2 BCL11A DUSP7 TTC8 SDHC TMCO4 TEX22 TLL1 ZFYVE27 BRD4 TMEM151A STRN4 CPPED1 PKD1 APOLD1 UNC13B HEMK1 PLXNA3 TOR1AIP2 RBFA TMEM236 SLC4A8 KY SPTBN1 FCAMR STAT5A SLC7A1 EIF3H WDFY2 RASGRP4 KLC4 CFAP298 CTNNB1 ESPN RIMKLA FRK PDE4C GPR157 ICA1L APOBEC3F DAPK1 UBE2R2 KCNK5 PPIP5K2 CTSH FAM234A PLA2R1 RPH3A SYSRN KCTD5 RAB11FIP4 APLN MAP3K9 MVK ATP6AP1 METTL6 RBM7 GTF3C5 SPTBN4 MGAT1 IL11 PLXNB1 PADI1 WNT2 ILF3 CCDC47 PPP1R3G GPATCH2L ARL17B ADGRV1 TRMT11 PCTP TPD52L3 EML2 TSNARE1 TNFAIP2 CLOCK BEND4 PTPRT TP53INP1 ITPR2 NNT ALDH1L2 SLC17A2 PAIP2B CCDC169 MPDZ CTSA WARS1 SLC26A1 YY1AP1 HSH2D DIS3 NUP98 MICAL3 HAP1 ZC4H2 HAPLN3 ABI2 SIKE1 SEPSECS PRTG KCNQ2 CYP7B1 VPS33A TBL2 HDHD2 VDAC3 BIN3 SLC25A3 ESS2 SRCIN1 ESR2 SLC7A6 VPS53 KCNK13 MARCHF6 CDKN2AIP ZBTB37 CHST3 FAM241A SLC4A4 HERC6 CFAP57 SLCO5A1 HHIPL1 ORC4 NCOA7 CAPN13 RAB31 INTS6 RTP5 CMPK2 TRIOBP GFI1 CARM1 JAK3 VPS37D FAM13B HSBP1L1 SPCS1 UAP1L1 SEC22C DPM2 C1orf198 SLC11A2 PACS2 GRIK5 OLFML1 RUNX3 PTCD2 PAX5 PPP1R9A CYB561D1 SYNM MRPL10 EPHA3 CHID1 GID4 PITPNM3 SLC38A11 FAM20C ZFAND1 LLGL2 RBM15B SCAP TRERF1 MYOC FRAS1 RBSN ANKRD44 CHRNB2 CAMK2A PRMT5 FMO2 CHERP ANKFY1 ARRB1 FEN1 NUBPL EFNA3 MNMIP1 ATP11A MAP3K3 ARMC5 TM4SF19 PRTFDC1 DISP2 XPO1 RIOX2 SPPL2B SLC2A10 LARS2 PXK DCP2 ZFR2 EIF4E3 ZNF121 HSPA9 IFFO2 ZNF570 BAIAP3 INTU PLA2G5 SIPA1L3 CIMIP3 ABCC1 MAX ITPK1 CEP126 ABCC5 SRC XKR5 NSD1 HSPG2 PRLR GALNT5 OTULIN SHB FBXO10 JRK PELI3 CPA6 UTP23 TTC14 SUN1 ZNF609 ACSF3 BTBD9 SPECC1L PTEN SPIN2A PARM1 SNX14 CDK10 TSPEAR ZNF10 CCDC88C PCBD2 AP2A1 B3GALT5 KDM5B JDP2 ZBTB8B UBE2D4 GEN1 WNT7A GGA2 AURKA RPL3L TRIM31 SPTB WNK4 QSOX1 MRPL21 ZNF780B ADGRG1 LRRC28 PCNT CYB561 WDR12 RRP8 MAG S100G MAP6 EPDR1 TPGS2 GCSH RBP1 ILDR2 EXOSC3 DPP4 ATPSCKMT SYT14 SCEL PIP5K1C LONP2 AKAP17A RTEL1 BAZ1A FGD5 RNF130 KLHL3 NOL8 GTF2IRD2B EFCAB14 CAMK1D STRC TXNL1 ARHGEF9 CCZ1 ERCC6L2 PTPN1 KCTD17 RNPEPL1 PPP1R8 RNMT DNAJC10 SH3PXD2A ZNF410 SIX4 SLC35A2 CEP128 NACC2 ARHGAP27 KLF7 KLHDC4 CNKSR3 ONECUT1 FKBP5 PSME4 TPRA1 SIX1 PSAPL1 POLA2 COL14A1 ZNF248 FIMP1 EDN2 COX17 STEEP1 KIAA0753 WDR31 RFX2 RAB29 LIPC LARP6 HIF1AN IKZF2 FBXL20 PTAFR BUD23 ACTR3C KDM1B UMPS EFHC1 PDE4D ADCY1 MYO18A SZT2 RUNX1T1 KIAA0232 STUM KCNK9 RERE ZNF525 ELAVL1 APPBP2 ZSWIM5 ARHGAP35 LRRC7 SETD1B ARFRP1 PSMG4 SLC19A1 GIT1 DAG1 BICRAL SAMTOR ITPKB FAM168B TXNDC12 TSTD2 B4GALT1 CLDN19 SIRPB2 OBSCN RAI14 SNX20 CNRIP1 CLCN4 ESRP2 SLC9A7 TRAF6 DCDC2B CUX1 OXNAD1 GABBR2 NTRK3 SAA4 HSF1 OR51D1 RGS6 GPR107 CAMKMT RNF215 LDLRAD2 SLC35F1 DNAJC18 MAPRE2 TMCC1 NIT2 TCEANC2 CNTNAP1 SH3TC1 PHAF1 ADAMTS5 CXCL12 BRF2 PLEKHA6 FHL2 KLHL26 DDX46 TULP3 BRSK2 ACADM ATP7B POLR1D FOXRED1 CDV3 RNASE12 SERPINA1 CFAP46 TRABD SAA1 SPATA20 SERPINA7 PKNOX1 TMEM250 KLK10 TSC1 BARD1 PAPLN LMLN TMEM150C LRRC14 NUAK1 TMEM8B DDX23 RET RACK1 BPIFB6 SPATA2 CCDC141 DMPK ZNF662 NTRK2 FADS6 SON HEPACAM TXNRD1 PLXNA2 ADAM10 ZNF586 PDS5A SDF2 HDGFL3 APPL1 CYTH2 GRIK2 TRAF2 TOR1B ZNF277 TSPYL4 BLVRB SLC13A5 CFAP70 GPR158 DTWD1 PMF1 CDK6 BTG2 GAK FGFR2 MRPL28 ERCC3 CAMK1 B4GALT6 COQ8B MPHOSPH9 FAM168A EHMT1 IL18BP SAA2-SAA4 OR14J1 TCF19 TGFBRAP1 ZNF366 KCNAB3 CDS2 RREB1 CAV2 GTPBP2 ATL3 USP46 CYB561A3 SV2B ADCY2 TSPAN33 ARIH1 EFR3B DGCR2 AARS2 RPS6KB1 PNPO FDXR GPR161 ZBTB10 PPM1L RUBCN ADCYAP1R1 COX7A2 NTN1 ZC3H12C DIDO1 ZNF264 PROM2 STK35 GSTM4 MRPL43 MINAR2 MEPCE PIGQ HTT GTF3A ELFN2 NKX6-3 PDP1 MYADML2 GVQW3 ST3GAL3 FAM131A COL8A2 TMEM268 DERA ATP6AP2 ABCB4 SLC4A3 FAM181B PLCL1 SLC9B1 FIBCD1 PPFIA4 EFS COG3 IL18R1 PKD2L1 AGMAT RD3 EFL1 FBXO25 NRIP3 TIMP1 STX3 SCD SLC6A4 RHBDF1 AGBL1 RHBDD1 SVOP ZNF785 ALDH16A1 U2AF2 FOXA3 BCORL1 PPIL2 MTHFR COG4 CERK ESRRB KLHL30 AZU1 CHLSN TMEM94 CCDC127 MAPK14 BTF3L4 NGRN COLGALT2 CFAP300 MBP ZNF26 GOLGA8A IFT122 IDE NOPCHAP1 CSNK1A1L CNTROB CRTAP CBLN1 AP5S1 KANSL1 IGSF9B DISC1 OR1D2 ZDHHC18 NFKBIA CABP7 TES OPRD1 ADGRF3 SLC22A13 THOP1 DPP7 AMT ERP29 H2AJ NQO2 ZFYVE1 FAM185A MED16 JADE1 EIF2B5 UBE2H INCENP IRAK1 ANKDD1A TMPRSS11D SELENOS GLP1R TRAPPC6A EXOC3 CASC3 COPS7B FHIP1A NFAT5 CYB5A ZNF875 MMP11
Column: media-9.xlsx-GENE_all-Ov_miRNA_EV_31
Caption: the total 64 miRNAs identified, 50 had targets commonly predicted by all three software (**Supplementary Table 7**)

Genes (1631): NECAP1 SEMA4B HIP1 ACLY MMP16 PIK3C2B MAP3K9 QTMAN HYCC1 AARS2 KIF6 TGFA TRAF6 FEN1 ZNF555 POGLUT3 AHCTF1 RAB6B ALB E2F3 MRPL21 EOMES RBSN DERA ZNF709 SHISA5 AMPD2 ONECUT1 ERI3 VPS53 PIANP SPATA13 SLC1A7 HTT SNX15 PEAR1 IL17RA RNF145 SARM1 VGF INO80D TMEM170B BRPF3 FAM78B DDX60L NQO2 SLC5A11 TTC23L ATP10D KCP BAG2 FAM13B RGS6 NAA25 AMMECR1 RFX2 MOB3B DTX4 UROS LPP NCBP3 COPS7B TTLL3 SENP5 CREM DCUN1D4 FHOD3 ZNF365 CEP68 ZNF26 SLC25A25 HLCS ETHE1 STXBP4 GTF3C5 SOX8 FBXL20 SART3 KANSL3 BPIFB6 TRABD2A CACNB2 HOXC11 GTF2IRD2B CCDC163 PAFAH2 NCKAP1L ATP8A2 COG4 DOCK9 MTMR4 TPM1 FAM20C CHID1 CAPRIN2 ZNF451 EFS SLC49A4 PCLO FOXA3 MROH7 SERINC3 SERINC1 PDE6A CAMK1 LRP5 AQP2 FAM193B MAP3K19 FOXP2 ZNF74 OGT KCNJ15 ELFN2 BDKRB2 MYADML2 FAM117B ZNF780B ST6GALNAC3 SEC16B TEAD1 PTGS1 SKP1 SUPT5H NF2 ARHGEF40 SMURF2 RPGRIP1L CTCF POU4F1 FRK ZNF141 SLCO5A1 PRMT5 TMEM121B ZG16 KMT5B CNGB3 LFNG YY1 CPA6 FBXO36 RET TOGARAM2 CCNG1 CSF1 CPEB1 SPN ILF3 PANK3 ZNF525 EXOC6 ZNF445 CDYL ZNF792 ERP29 MAPKBP1 PLXNA1 HMGB1 ALS2 FNBP1L FANCM ANK3 DYRK1A HACE1 SCG2 NCAPG2 ZDHHC4 PPM1F SLC6A17 AKAP13 CENPVL2 SLC4A3 ADGRD1 SV2A GARS1 GPAM PAPLN WASHC2A UNC5D EML1 RIDA RUBCNL LIF TCF7L2 HOXA11 MYO9A RPL28 HS6ST3 GPR158 IDI1 SRP19 RPN2 RANGAP1 NRCAM SELENOI SIGLEC8 TMEM266 EVPLL LZTS3 DKK1 IL18R1 PMEL DIO1 WDFY2 MAGI2 CALB2 HEATR9 FAM53A TMEM254 HIPK2 TTC39A ADH1B AGAP2 PSEN1 TCEANC2 PLPP6 ABTB3 LAYN KMT2A TPP1 C5orf24 TESK2 CCNYL1 CBL GPR155 TMEM120B SLC20A1 WBP1L CLPTM1L BCAP29 NAP1L5 PLK2 CNTNAP2 CHRAC1 SZRD1 GAGE1 RRAGD DCP1A JPH4 NCDN PLPPR2 MEAK7 TMEM250 EML5 MTMR14 ROBO2 RC3H1 EIF2S3B OTX2 ABCA1 CACUL1 RELN TWIST2 KCTD16 EXT1 CHCHD7 LSAMP ASB1 TRPV3 PPP1R8 KCNK2 TMEM167B TMTC4 C10orf67 TDRKH ASIC1 RAD52 CALD1 PDPK1 ANKRD18B D2HGDH ZEB2 NPAP1 HSPA1L ZBTB18 ADCK5 DMBX1 CCDC47 TMCO4 MNAT1 KLHL20 ARID5B P2RX6 WNK4 RWDD2A PHF3 PIWIL4 BAIAP3 NOS1 EFCAB14 NCALD CFAP92 HAS2 MCEMP1 SOCS5 IKZF2 TSEN34 TCOF1 ACTB WDPCP RUBCN PFKFB4 DYDC2 TRMT44 ZNF641 SENP2 IL21R ITPRIP YWHAG DAAM1 FAM234A RAPGEF3 ENTPD7 FAM53C APPBP2 GLP1R CACNA1B NHLH2 RTEL1 DAPK1 CEP192 IGSF3 SDF2 GNAS NGRN STC1 NAP1L3 HEPACAM GFRA1 ARL4C NEDD9 ZDHHC9 ZFHX3 NAA15 ZNF552 SPATA2 FBXL16 CSTA ABL2 ALG9 RBM20 HMGB3 KCNH8 AFF2 ASB7 ARIH1 ZNF217 SRGAP3 HHIP PLXNA3 PLEKHJ1 RASAL2 DDX3Y ZNF705G NCOA5 TTC38 FBXW7 CTTNBP2 TULP4 PPARG PERM1 TPM3 NPTX2 HEMK1 LARP4 STON1 NLGN1 S1PR3 PREB NAV2 MSL1 TP53TG3 SLC30A10 DYNLL2 STPG2 ADAMTSL3 SH3TC1 PDLIM2 CENPU HAL ARIH2 NANOG METTL6 SNCA UBQLN4 MTURN KRTAP5-5 RRM1 PFAS NCOA6 CORO7-PAM16 DEDD BTBD9 SCNN1A PLEKHH1 SPTBN1 CDK5R1 NLRP5 ALG13 PABPC3 COPS7A SAMD11 FAM168B PPP1R3G SEMA4D PDE3A SMYD1 FBN1 KRTAP21-2 MOV10L1 TCF4 MYO18B ZCCHC2 CALM3 RGS8 PLB1 SPANXA1 CHIC1 ASH1L SLX1A LIFR MGA MBP PLXDC1 ZBTB10 FZD3 ZSWIM5 TIMM23 FBN2 GTF2I AGRN HABP2 MAPK14 RAB3B OPRL1 VWCE ZC3H18 IPO8 ZNF232 ETV6 BEND3 ZMYM6 MKNK1 BPHL MSTN TSC22D2 GIT1 PRRG3 SUPT6H ICOSLG SUN1 TRPM3 CCDC7 TTF2 ADCYAP1R1 SLC7A9 IGLON5 ATP11A NEURL4 TNFAIP2 MMP11 TNS1 CLOCK NUFIP2 LAT ZIC5 MEIS2 ABHD17B COPZ1 TSPAN14 GTF3C4 RIMKLA NUMA1 LOC102724594 CD44 TRPC7 EIF2B4 ANPEP ORC5 NUDT3 CENPVL1 TEX22 NFATC3 STRADB TRIM2 CATSPER4 DISP2 MAP1B MDN1 AGMAT PCDH9 VAV2 KCTD2 NOVA1 CR1 GAPVD1 ZNF324 TSC1 ATP6V1G2 POR NRAS ING5 COQ3 FAM199X PDE2A PPM1K HTR2A TMEM268 EEIG1 GRB2 KIAA0825 CIZ1 GRAMD1C LPIN2 HEBP2 NLK PTCD2 NHS PTGES3L SLC38A7 NCR3LG1 RAB30 MFSD1 HSPH1 RAB29 PALS2 ABCA12 HGSNAT NATD1 CDC42BPG CACNA2D3 TULP3 PKD2L1 TMBIM6 ASTN2 ANO4 CSF2RA APOL6 PLEKHA8 SETD2 XPO5 SLCO4A1 SERPINA7 FAN1 RFC5 LONRF2 CECR2 ATRN MAGED4B KCNS2 C1GALT1 DDI2 EPHA4 ZNF84 ARPC4 SAMTOR HPCAL4 CELSR2 SNTB2 POLR1A ADAMTS5 MTF1 TRIM66 CFAP57 ITGB8 ELN ESR2 KRTAP21-1 DDAH1 KDM2B FAM241A WARS2 ZKSCAN5 ARFGAP2 ZNF644 DNAH2 TIMP4 DNAJC30 CYBC1 LATS2 RHBDF1 ZDHHC18 SLCO1C1 SLC17A5 DDX3X KCNC4 PRKG2 ADAMTS6 AKAP11 CA8 SCN2B KDM5B AP1B1 CDS1 SLIT2 ZNF705D RICTOR ICA1L THRA KIAA0513 GATA3 ZNF692 RNF215 CEP170B SLC39A14 CLSTN2 SIGLEC1 EIF2AK1 CIAO2B SLC24A4 HMOX2 EPHB2 ASPG RAB11FIP4 PSMG4 SLC38A2 APLN ACVR1C TP53TG3E GPR107 NTRK3 PRKAA2 ELL2 MYT1L KLF12 ARHGAP24 NLRC3 RPS6KA5 DIPK1A BTN3A2 ADCY7 BRD8 UNC119 NUAK1 KCND2 ZFTRAF1 KRTAP5-7 PSD3 FAM90A1 RAPH1 HAND2 SLC35F1 XYLT1 MSL3 QARS1 AFG3L2 PTBP2 PRPF38B NXPH1 ITPK1 SLC39A1 GPRC5B SLC35B2 BCL7A ADAMTS13 CERT1 BPTF CEP170 XKR6 SECISBP2L KLHL27 HUWE1 PPP1R15A PLEKHA6 ADRA2C SETD7 PRTG ZNF536 ATP7B SMARCA1 KIF21B FBXO25 SH3GL3 CRISP1 PARN TSLIG3A RIMS1 C19orf47 CYRIB HOXA5 SACK1C TMOD4 GXYLT2 ZNF609 DUOXA2 KLK10 SP6 SEMA6A CNNM2 ALKBH4 CPNE1 GRM8 GALNT8 AKAP17A SLC25A53 UBXN6 SYNRG M6PR RFC3 ATP2B2 GABRQ ZBTB7B PARD3 MAVS AQP10 AGO2 RHBDD1 ZMAT3 RGS7BP GPR156 MRPL43 DNAJC5 TCTN1 GTF3A MIER3 DAB2IP GPR50 PAPPA FLRT2 POLA2 GRK3 HLA-DOA HSPA12A PLAGL1 AK5 FAT3 MBNL2 EHD1 NPTN DPYSL2 PDE4DIP ADAMTS19 RASSF3 FAM219B CLTC MLYCD RNF19B OTULIN FGF4 GPSM3 GALNT1 GNB4 CTNND2 VARS1 CPAMD8 KIAA0753 TOP3B HMSD TIMCC MAST3 FPGT-TNNI3K IL24 MOCOS TOP3A HDAC9 CIRBP RNF130 RANBP17 PGLYRP2 WDR3 TRIM3 TIMP1 KLF8 TRRAP DCP2 SOX11 SRGAP1 SEC62 PPIP5K2 GPR137C ST3GAL2 DYNC1I1 BRS3 PPIL2 USP28 KBTBD8 SYT2 LANCL3 ARK2C PPME1 IDE PLPPR4 DNMT3A DPP7 HOXB13 SCUBE3 ARMC5 SCARF1 RASSF5 PCDH17 ANKRD52 FCSK PRICKLE3 PDLIM7 TP53BP1 ZNF462 PPARGC1B PDS5B TRIM37 KLHL22 C3orf52 USP6NL F2R GFM1 TBC1D25 IL1RAP OPN5 EDIL3 EPC1 ZFAT ZFAND1 SNCG GNG13 KIF23 STIMATE DMXL2 SLC1A3 ARHGEF37 HIVEP3 GPBP1 RPP14 SLC6A4 FBXO15 CEP85L USP9X PKM CHD7 ACSL3 LRRC58 PLA2G4F PRR14L LIPC ZBTB42 PAIP2B CSNK1A1L HDHD2 DIS3 MAD2L2 IFNA1 BLVRB UBR3 SLC9A6 PKN2 FKBP5 NUDT15 RAB11A URI1 PADI1 SHPK ANLN ZNF350 KYNU RAPGEF5 DBNL SLC30A1 SIRT3 ZNF800 KRTAP5-1 DHX30 CTSD IL11 RTRAF SNX30 SEMA7A PCOLCE2 TG PTPRJ ZNF70 PCDH19 FAM217B FAM114A2 LRRC8C EFHC1 CDK6 ZDHHC23 LIG1 FJX1 BEX3 RXRB EFNA1 NEIL2 DRC8 BTF3L4 RBFOX2 LHX4 ITSN1 FMNL3 RHOT1 LLGL2 KDM3B TMEM221 ERLIN1 HMGA2 DCANP1 TRAF3 STX6 ZBTB37 NEUROG3 BCOR TKT TRIM31 ERVK3-1 LOC102723996 SYNE3 TBC1D32 AMT ARHGAP32 VSTM2A FAM135A RAB14 LYST SHPRH SFT2D2 JAK3 USF3 CELSR3 ALDH3A2 LUC7L LRRC27 KCTD17 PLSCR4 DNAJC10 ZNF618 EFNA3 LRP1B PLEKHG4 CHST6 FAM156B PRX NLRP13 GSTM4 GK TIGD5 SLC66A2 GZF1 SLC9A5 ITGA7 ZNF608 ALG8 UTP23 SF3B3 PAPPA2 CPSF4 VCF2 DOCK3 BLMH KIAA1614 PHLPP2 SARAF VPS35 ARCN1 MSH6 CPSF2 MSN MYPN JMJD7 FBXL4 EMSY SPRING1 HERC2 RAD54B CELSR1 POLR3H KLHDC3 UNC80 PRR3 TMPRSS11D AP2A1 FAXC ANKDD1A DPY19L3 CLMN GGNBP2 PSG4 PCBD1 MANBAL TYRO3 CSPG5 IFT122 USP45 QKI HK3 RHOB CTNNB1 SHE HMBOX1 PPP2R5D PKIA MINDY2 MYEF2 RLF KLC4 VPS13D DHDDS RUNX1 RNF2 CD109 ZKSCAN2 FCGBP ATXN7L3 ZC3H11A LYPLA1 ABCC3 DCAF7 CCN4 AP2B1 UTP4 BTG1 CCDC127 FAT4 TET3 SLC26A3 SLC17A3 FRMD1 ROBO4 ARID1B ESPL1 SMIM10L1 SNAP25 AEBP1 NFKBIA DDX11 SELENOS GPN2 FDXR WDR82 KLHL3 JAM3 IRGQ DDX20 TMTC1 SLC1A2 TUFT1 PLEKHA2 GARRE1 TMEM178B CHD2 GRIK2 PHAF1 KRT8 SYP MEPCE ZFC3H1 THOC1 NAGPA ZNF704 CACFD1 WNK3 SLC17A2 TRAF7 TOMM40L CALCR ULK3 PARP16 WDTC1 SEPTIN11 PABPC4 ID4 PDGFRA FAM90A26 RNF111 FGF13 SNX27 OGDHL TLL1 EID2B RREB1 GEMIN8 SLC7A6 SESN3 ACER3 U2AF1 ELAVL1 TPGS2 AAGAB ZFP36L1 RRP1 PMVK SMAD2 CD2BP2 COG3 CCDC85C BCL2 MAP4K3 NSD1 NR2C2 ODF2L ARHGAP18 TMPRSS12 CHST3 LRRK2 USP22 TLE4 MLXIP BLTP3A PLCL1 SUGT1 PEAK1 COL23A1 FREM2 DRP2 SESN1 TENM4 OSBPL10 STUM CORO7 SORL1 SH3BP2 KLK3 KATNIP HHIPL1 CLEC7A ENGASE NRIP3 TDRP LRP10 AKAP10 PPP1R9A NPAS4 JPH1 SRCIN1 PAG1 DHX57 CCAR2 VAMP3 GSE1 CCT6A APTX ABCC1 CAND2 ITPRIPL1 RPS6KA4 IPCEF1 STOX2 SLC6A6 SLC25A33 CRHR1 CASC3 TERB2 BCO2 CFAP44 NCOA7 BMP1 DACT2 KMT2D CD83 CSNK1G1 CAMK2A NAGLU SLC30A2 ZXDB MED18 MAMDC4 ING4 DHX38 RFX1 JRK PTPN1 LGR5 DNAJC3 MOB3C RPS6KB1 RNF144A PSMD1 ARHGAP4 OLFML2A SLC35A3 FZD4 SPATA6 INAVA HCFC1 RALGPS1 FRMPD4 PKNOX2 RBM28 SNX14 LMOD1 ATRX PNMA3 PTAFR ANP32B ZNF385D REPS2 WDR6 PDS5A EXOC8 VAV1 MYO5C CAPN15 DPYSL3 RUNX1T1 PTEN SLC24A2 AASDH ADAMTS1 BTN2A1 ABI2 KLF7 MARCKS PZP FADS6 SHROOM2 MARCHF6 PLA2R1 GAB4 CHEK2 DGKI COIL INTU CAPN13 KCTD5 GDAP2 ZBTB34 CELF2 MYRIP SH3BGRL2 DCTD CEPT1 SLC39A2 PCBD2 DOT1L NEXMIF KCTD8 DNAH10 ZNF570 ZNF142 ELP6 GRIN2B TOX SAMD4A NOL11 CFAP70 STRBP ANKRD13C NDRG1 SLC9A7 IFNAR2 DNM1L THAP12 GALNT5 TEAD3 MGMT KIAA1549L GYPE SYK ITGA1 ENTPD6 CDK8 CA13 MRPL10 EBLN2 SNRK LIN7A WTIP PCDHGA3 ZNF771 KRTAP5-4 KIAA0319L STAT5A DNAJC5B PHF20L1 NMT1 DHRS12 ZNF106 CUBN DGKH STX3 LIMK2 MYSM1 TPD52L3 RUFY3 OSBPL11 ALDH16A1 ZNF614 LPIN1 DAPP1 IBA57 IGFN1 TNRC6A TXNDC12 NR6A1 RNF152 ACSS1 FBXW5 ADGRF5 DHCR24 SLC12A5 TXNRD1 TIFAB SALL3 SIPA1L3 ITGAV HTR4 BEND4 NFIB MUC22 KMT2C OXCT1 TRH DGCR2 TOP6BL UHRF2 POU2F2 ACVR2B ORC4 SEMA4C MYT1 BEND7 F5 PATZ1 STMN2 S100G GPRIN3 GLRX5 VGLL3 HSDL1 CACNA1I UNG NAPB FGFR1 CNRIP1 TCF12 SGIP1 LRCH3 ZFYVE26 NF1 NCKAP1 DUS2 MAP3K7 PYGB MYORG SEC31B FRAS1 SCAI PELI3 SEPTIN6 SCN8A CFAP298 PHF14 CFAP91 SNIP1 PSME1 WAPL KIF3A NFAT5 VWC2 KMT5C PLAUR RPH3A FOSL2 KDM1A RRP8 GABRG1 IKZF1 C2CD2 ITGB5 DTWD1 WDR90 TMEM92 AQP7 CLSTN3 COL19A1 HIF1AN PIM1 SPMIP5 SULT4A1 PNKD TARDBP BHLHE22 SEC14L3 GPR161 SHISA6 ZNF10 MT1H PPP1R3D KLF17 ZFAND6 LRATD2 KCNJ6 ANKFY1 GEN1 TRMT1 SCUBE1 PNPLA7 EML2 TP53TG3D SPDYE16 MTCL2 ZBTB16 VANGL2 ST8SIA5 APBB3 TBL1XR1 DIAPH1 CCT3 AKIRIN1 ZZEF1 PJA2 IFFO1 SLC30A3 NOVA2 CEP120 ZNF429 CD244 DCX CNTROB CYB561D1 B3GALT5 SHC3 SLC60A1 TNKS SLC35H1 ATP6AP1 STAG3 MPI PNISR USP3 NOD1 STRN DCBLD1 WWC1 RNF40 CPEB3 BID CTR9 KANSL1 NLGN4X ELOVL7 RALGAPA1 INA MRPS16 EFR3B PCDHA6 GXYLT1 NPEPPS TMT1A XPNPEP2 TIFA HERC6 MAIP1 HS6ST1 EPHA10 MED14 B4GALT6 ISCU UBR1 C6orf132 GMPPB CHRM5 RTN1 KDM6B TRIM44 USP46 TTLL11 CYB5R1 EPHB4 SYVN1 CDKN2AIP MANF FTO HAPLN3 RTF1 FOXRED1 YY1AP1 KATNAL1 BRAP PINK1 SCAP XRN1 ATL2 MAOA TPCN1 TRIM5 BCORL1 NTSR1 OPRK1 ADAM10 GAB1 UNC13B AP5S1 STX5 STXBP5 PRPF40A SLC39A13 GAS2 SPANXA2 CAV2 B4GALNT3 TAF6L TIPARP SETX ANKS1A RNF8 WTAP PFKM APOBEC2 KIF1A MAD2L1 ACP7 POP1 UBE2H CCDC91 TRIM38 PWWP3A CAMK1D FRMPD3 SPIN2A SIN3A GCN1 OPCML C1orf21 ATP9B TAF4B GALNS DLST CDS2 PHF11 MEGF6 C6orf120 LYPD1 DMRT3 TEP1 TRIP12 C11orf58 SOHLH1 INIP ZNF512 INTS4 SEZ6L2 TAB2 ADAM22 RTTN KIAA0232 PTPRO ATAD2B SELE FBXO34 GCC2 PTCHD1 VSIG10 OTUB1 SGCB ZNF324B GNAI3 IRF2BP2 PIWIL2 NSD2 WDR45B USP36 RPP25 NCOA3 ZNF76 ZNF652 GRAMD1B BTG2 LNPEP UST MOCS2 SPIB ADAMTS14 BCL6 SLK ADRB2 STEEP1 PRLR SLC38A5 TCIRG1 JAG2 MAN2C1 ZNF778 SLC35E3 NHERF4 ABI3 CPNE6 APPL1 ERN1 ZNF385A CYBB LRRC7 MFGE8 ITPKB TTYH3 SPEN EPHA3 ZBTB8B FCMR ADGRG1 CCNB3 CEP350 ZNF24 TMPRSS7 ADA PLXNB1 FGFR2 ILK MCM10 MIDEAS APEX1 PRMT2 SCAF8 REL FBXO10 GGA2 PTPRT NUBPL RBM7 BCLAF3 MAT2B NEU3 ZNF620 KIAA0319 GK5 SAP30BP SMIM21 CHKA ASXL2 NEGR1 AMOTL2 RBP1 CARS1 GPR61 KDM1B MACROD2 HSPG2 ABHD17C MARK1 KLC1 CAVIN2 XCR1 SLC39A10
Column: media-9.xlsx-GENE_all-Unnamed_92
Caption: the total 64 miRNAs identified, 50 had targets commonly predicted by all three software (**Supplementary Table 7**)

Paper: PMC10245807 (part 9 of 20)
